Paper: PMC10288686
Gene lists read by software from the paper's tables and supplementary files (Rummagene). Names were converted to human gene symbols, whatever the organism studied; row order is not kept.

Column: 12933_2023_1887_MOESM2_ESM.docx-0-Gene_Name
Caption: a total of eight coagulation-related proteins were identified in the urine exosomes (Supplementary material **2**)  Supplementary Material 2: Expression of coagulation-related proteins in urine exosomes
Genes (8): F12, F2, F3, F5, F9, FGA, FGB, FGG
